Gene lists read by software from the paper's tables and supplementary files (Rummagene). Names were converted to human gene symbols, whatever the organism studied; row order is not kept.

Genes (10): APC CLN6 GAPDH MACC1 MCM4 NRIP1 TGOLN2 TXNDC5 YES1 ZFP36
Column: main.nxml--Gene
Caption: transcribed into cDNA with PrimeScriptTM RT kit. Primers were designed using Primer 5.0 software (**Table 1**)  Primers used for qRT-PCR analysisMCM4CLN6MACC1TXNDC5YES1TGOLN2ZFP36APCNRIP1GAPDH

Paper: PMC9636468
